Source: Rummagene, which extracts columns of genes from supplementary tables. Genes are given as human symbols even where the study used another organism, and not in the table's order.

Genes (6): GAPDH, BDNF, PSEN1, BACE1, CREB1, ADAM10
Column: biology-14-01114.nxml-Table_1-Target

Paper: PMC12467343
